Paper: PMC11371700
Gene lists read by software from the paper's tables and supplementary files (Rummagene). Names were converted to human gene symbols, whatever the organism studied; row order is not kept.

Column: Table2.xlsx-Common_DEGs-CD_SINET_COMMON_UPREGULATED_GENES
Genes (73): FERMT2, KCNJ2, COL3A1, PGM2L1, A2M, ARSJ, INHBA, COL5A2, ANO1, TCEAL9, OXCT1, DENND2B, CCL11, PODXL, DNAJC12, PLS3, PTPN13, THY1, SEC14L1, ASRGL1, ANXA5, RNF145, FZD3, DENND5A, NNMT, FMO3, ACTN1, RDX, ALDH1A2, CDH6, RBPMS, TNC, GNA14, RGS5, EMP2, FBXO16, CLDN1, ACSL1, LRP8, MAGED1, PYGL, SULF2, IL6, FADS1, FGF7, ROR1, TIMP1, NUCB2, TNFRSF11B, PIK3R3, GNAI1, SPART, RAPGEF4, CD14, FCGR3A, FAP, EGR1, GLT8D2, NT5DC2, VCAN, CDK2AP1, NEXN, COL15A1, PILRA, PCDH17, IGFBP7, HMGN3, RAB31, COL4A1, ACSL4, STXBP1, CD59, TLE1

Column: Table2.xlsx-Common_DEGs-CD_SINET_COMMON_DOWNREGULATED_GENES
Genes (245): TMEM120A, TMEM41A, QPRT, SAT2, TUBAL3, TMEM116, CHRNA7, LRRC19, PLA2G12B, GRAMD1C, SLC28A1, FAM3C, PGRMC1, MOGAT2, KCNJ13, DGAT1, CYP2C18, XPNPEP2, CNGA1, B3GALT5, ZNF488, CHN2, CYP4F2, TMT1B, ALDOC, ANKS4B, SMPDL3A, LAMB3, SLC7A9, RETSAT, EDN3, DPP4, C2CD2L, ENPP3, DPEP1, TREH, SLC15A1, SLC6A20, EIF4EBP2, GDA, TINAG, ENTPD5, ALPI, GSDME, RUNDC3B, PHYHIPL, ACSS1, PALS1, TBX3, MTTP, MACC1, FADS6, ACVR2A, VIPR1, SOAT2, SLC25A15, CYP2J2, ETFDH, PLEKHG6, C17orf78, SLC10A2, SLC2A9, RAPGEFL1, P2RY2, SLC17A4, CYBRD1, PMP22, CHP2, CMBL, SLC5A12, SCIN, PRR15, EDN2, LEAP2, PRODH, SLC28A2, SLC39A5, ACE2, ABHD12, PIGS, PHEX, MGAM, G6PC1, PCK2, MLXIPL, FAM151A, SULT2B1, ARHGAP42, MEP1B, HEBP1, DENND5B, PLA2R1, PTPRR, PAQR5, HRH1, TMEM92, FABP2, MMEL1, FBP1, AKR1B10, LIPE, ABCD1, ENPEP, SLC22A4, FLVCR1, SHBG, FZD5, GUCA2B, STRADB, STK17B, NTS, PTGR1, MAOB, CDKN2B, ABCC2, TOR1AIP2, ISX, APOA4, SLC6A19, SLC27A2, HSD17B11, SEMA3B, FMO4, THSD4, SLC26A2, SLC16A5, ERBIN, SULT1A2, HSD11B2, SLC2A2, DHRS11, OAT, SLC26A3, RMND5A, KCNK5, ID3, BMF, PFKFB4, CIDEB, C1orf115, MAF, DUSP5, GCG, DHDH, PLOD2, TM6SF2, CAPN13, PLAAT2, GLS, ACE, NAT8, APOB, ZNF91, MME, INPP5J, SLC19A3, SLC7A7, SUSD2, HAPLN4, SFXN3, SLC6A4, GSTA1, NAGS, RNF5, DHRS7, ABCG2, AGXT2, NR3C2, AADAC, APOA1, KHK, LIPA, MAOA, TRPM6, SLC46A3, SLC39A4, SULT2A1, AQP11, SLC22A5, CREB3L3, TCP11L1, UGT2A3, ESRRG, PHYH, NAALADL1, PKLR, TIAM2, NR1H4, OTC, IGSF9, GDPD2, PRKAB2, AMN, PAG1, SLC1A1, MRO, ASPA, HNF4G, ABHD6, MEP1A, PXMP2, TFEC, SLC3A1, HSD17B2, ZNF57, ACADM, VIL1, GULP1, GUCA2A, CYP2S1, SLC23A3, SLC5A11, FMO1, SLITRK6, ARL14, APOC3, PCK1, CES2, ATG4D, SLC5A4, ENTPD8, CRIP1, SFRP5, SLC23A1, ABCB1, GATM, CLDN15, PDZK1, SMAD7, SLC30A1, REEP6, ACOX2, DEPDC7, SMPD3, IYD, GPR160, CYP4F12, PTPRH, TCN2, PEPD, TULP4, DNASE1, PPARGC1A, SFXN1, GSTA2

Column: Table2.xlsx-Common_DEGs-UC_SINET_COMMON_UPREGULATED_GENES
Genes (153): RAI2, BNIP3, COL5A2, FSTL1, RIMS3, FAM167A, BAG2, CCL11, BGN, NUCB2, VCAN, FAM20C, PPT1, GNA14, FERMT2, MX2, ANXA5, PARVB, PITPNB, HOMER1, CYB5R2, VWA1, FAM167B, GRAMD1A, REXO2, LRP8, CDK2AP1, MXRA7, CBR3, COL15A1, RGS5, TPST1, SELENON, PCDH17, IFI6, DENND5A, JAZF1, SPARCL1, ORAI1, GEM, CAVIN1, BCR, LOXL1, SDC2, ASRGL1, OLFML2B, CCDC86, PAPSS1, CD81, CIBAR1, PLAAT3, PLS3, OXCT1, DKK3, SH3TC1, SEC14L1, GPT2, PIAS3, APH1B, ARMCX2, PNMA1, BBLN, ATP6V1F, MYH10, SLC27A3, ARL3, ENPP2, AMPD3, JAM3, GLT8D2, DDX17, CAVIN3, RNF144B, ASNS, ACTN1, IGFBP7, CLDN1, FICD, C1orf122, COL4A1, WDR54, RNF183, BPTF, SIL1, PRAF2, PHGDH, CRTC3, FADS1, PJA1, ATP2C1, RNF145, TMEM184B, PDLIM4, WFS1, ARMCX6, TMED3, MAGED2, SLC39A13, PSMD1, CD59, SELENOM, DUSP14, HES4, COL3A1, ACD, THY1, KLHL5, CEP164, SULF2, GUCY1A1, EFHC1, HSPH1, SLC29A1, TCEAL3, RAB31, DACT1, ADAM19, MYO5A, PEA15, NPDC1, LMCD1, PLA1A, HTRA1, ECM1, MAGED1, BLVRA, KCNJ8, DEMA1, LYPD5, RGS2, FAP, BACE1, CRIP2, LHFPL6, STXBP1, PODXL, SNPH, SPART, PCSK1, CTHRC1, SOD3, NAP1L5, NNMT, PALMD, PIK3R3, FBXO16, MIF, SHANK3, TNC, CHN1, NCDN, TIMP1, DNAJC12

Column: Table2.xlsx-Common_DEGs-UC_SINET_COMMON_DOWNREGULATED_GENES
Genes (289): TMEM220, HMOX1, PIP5K1B, DHRS11, HPGD, HSD11B2, GLS, PDZK1, TINAG, KBTBD11, RIOK3, IL32, CYP2J2, NAGS, MAX, SHD, ELL3, TMCC3, SLC26A3, CHCHD10, CYP2S1, CHMP5, ZNF600, HADHA, AQP11, LPCAT3, YBX2, MRPS25, RBKS, TRPM6, KLK1, IGSF9, SFXN1, DR1, MYL5, EDN3, PRR15, TGFA, SLC22A4, BDKRB1, ANKS4B, CD160, NAT2, SLC23A1, CNGA1, NHERF1, MPND, KLHL34, MTM1, ZNF57, CASP6, SLC39A5, CLCN2, ADAMDEC1, FDX1, ISX, CHMP1B, ACOT11, TMEM170A, IQGAP2, PAQR8, KLF5, HNF4G, FLVCR1, RAB11FIP1, ID3, RBP2, SUCLG2, FUCA1, TMEM120A, CLDN3, C9orf40, SLC22A5, ABHD3, BTNL3, GSTM4, TESK2, SULT1A2, AKAP7, CHMP4B, SLC35A3, AGPAT3, BMP5, TMT1B, GNG12, SELENBP1, PBLD, ZNF655, NGEF, GUCA2A, PAG1, ALPI, CYP4F12, ACSL5, SLC1A1, CDC42SE2, ALDH18A1, LRRC31, HSD17B11, FABP1, GNA11, BCL2L15, STRADB, UQCRC2, SULT1B1, SULT1A1, INAVA, FMO4, SLC19A3, SLC39A4, CDH1, ARHGAP42, MACIR, DNMBP, ERBB2, CCNG1, GUCA2B, RUNDC3B, AHCYL2, CMBL, CENPV, DYRK2, MARVELD3, AFG3L2, PECR, ETFA, ABCD3, SMAD7, TMEM171, ACADS, LPAR5, HCCS, TPRG1L, MPST, ANKRD9, PAQR5, SEPHS2, SLC25A43, SLC30A1, RETSAT, NECTIN3, SDHD, DEPDC7, KCNK5, ACOT4, SLC26A2, MAOA, ABCG2, GIPC2, MEP1A, FCGRT, STYK1, PLEKHG6, PYROXD1, NHERF4, C1orf115, SCIN, GGT6, MGAT4B, KRT12, ACOX2, PABIR2, STAP2, DUSP16, ETHE1, SECTM1, TUBAL3, C19orf33, CTH, C6orf136, TMEM37, APPL2, EPB41L3, PLA2G12B, PALS1, SLC16A1, GDPD2, ERBIN, CPT1A, CFTR, SGK2, SACK1B, ZDHHC23, CPT2, SLC16A5, MEP1B, RNF125, RMND5A, VAV3, PEX26, ABHD5, MST1, LEAP2, TTC39B, RRAS2, PCK1, DPP4, GULP1, APLP2, VIPR1, ACADM, NAAA, CDKN2B, SLC6A19, BICDL2, PCK2, HSD17B2, RNF138, MEST, UGT2A3, PHYH, ABCB1, CHP2, ASPA, SPINT1, ANPEP, SH3BGRL2, GRAMD1C, FAHD1, MYO1A, CRYL1, PPARG, CD2AP, PTP4A1, MINPP1, UGT1A8, SLC25A20, OAF, TLN2, CLYBL, ENTPD5, ID2, ETFDH, H1-2, CHN2, MMP28, PEX11A, NRIP1, MRPL34, CROT, GATA6, B3GNT8, GPD1L, YTHDF3, TST, XPNPEP2, RAPGEFL1, TSPAN6, NEK3, STRBP, NR3C2, PRKAB2, ACVR2A, GPR160, LRRC19, PRAP1, SPR, IL6R, GMCL1, BDH2, ARHGAP18, NAALADL1, UGDH, SAMD13, SRI, GPA33, PXMP2, PDLIM2, ZNF91, TRPM4, NAPEPLD, PTPRR, ACSS2, F2RL1, GLTP, XK, PGRMC1, ITPKA, CES3, PANK3, ADH1C, NHEJ1, SLC30A10, SLC4A4, DEFB1, TMEM116, CES2, EDN2, SLC3A1

Column: Table1.xlsx-DEGs_Lists-UC_DEGs
Genes (2096): RBFOX2, FOXQ1, TMEM35A, GYG1, RNASE6, TM4SF18, IFNG, KCTD9, C1orf216, UCP2, IFITM1, HADHA, SUSD3, SORD, ACTN1, C1R, TLCD4, PAIP1, TRIM47, MYO15B, TUFT1, IGFBP5, GDE1, IRF7, CD300LF, CAMK2N1, ADIRF, ZNF43, DUSP22, LAMC1, DHRS11, TTC39B, LDB2, TIMP1, CDC45, KLK10, NDRG2, CALR, HIVEP2, TNC, SEMA4D, PKM, CD79A, SLC23A1, GRAMD1A, EAPP, PRPS1, IL4I1, SLC41A1, PRXL2A, ART3, PIK3AP1, HSD3B2, TMEM158, FGFR2, PPP2R2A, PARP8, OCLN, CAMK2D, AOC1, TPST2, PDIA5, ARHGAP30, KLF5, SIRPG, PRDX5, SPTBN1, PDIA3, PNOC, CRTC3, FBXO32, S100A8, VIPR1, SLFN11, YIF1B, ADGRL4, MTDH, SLC3A1, CLDN8, TBC1D2B, FHDC1, SBNO2, SLC38A5, HAPLN3, ANGPT2, AIFM3, NWD2, OAS2, LEAP2, RNF183, NQO2, RAB8B, PGRMC2, VSIG1, NEO1, KLB, RAD52, PI3, UPP1, AFG3L2, PRAP1, ABCC1, RBP7, E2F6, ATP2B1, GLRX, NEURL1B, MEST, FBLN5, SOD2, MRC1, FAM89A, UBE2K, CHP2, CXCR2, GALNT12, VOPP1, ARID5A, LRRC10B, XDH, GPR160, MTHFD2, PPA1, TSHZ1, CHST13, SLC7A1, RIT1, MAP3K8, TPK1, EPB41L4B, MXRA7, CD177, CLDN12, PNP, SNCAIP, GPX2, LPCAT1, TCEA3, DPAGT1, BCL6, THEMIS2, DUSP6, C11orf71, GNA11, ARMCX2, HCCS, EPB41L2, LGALS1, CA2, LPXN, LILRB2, APOL3, XTBD1, PPBP, RETNLB, DHFR2, RHOH, MMUT, DPP4, DACT1, ATPAF1, ENTPD7, PSME2, SWAP70, KDR, G0S2, ACOT8, NIBAN1, PDZK1IP1, FRYL, GMPPA, TXNIP, COL6A2, NRROS, FBXO16, GBP2, SP110, SOWAHA, CMTM4, SLC6A14, TPRG1L, GNA14, SLC26A3, ATXN7L3B, MYLIP, C3, COX5B, MRPL34, ZC3H12A, FGFR3, TP53INP2, C2CD4A, ZNF124, HSD17B2, TMEM45A, LRP12, MT1F, DNAJC11, CEP170, HCAR3, OPN3, CDH1, FZD4, PPP2R3A, TNFAIP6, SLC9A2, FSTL1, VNN2, SPMIP6, ARHGAP12, UNC5CL, TUBAL3, DEFA6, SLCO4A1, CETN3, IL15RA, ASRGL1, DUSP4, F2RL1, TMED3, UGGT1, PAQR5, SVOPL, EVI2B, CTSB, PCDH17, ABCG2, IL1R1, CXCL10, STAT3, SDR16C5, DUSP16, PGRMC1, INSR, SEMG1, CXCL6, HEPACAM2, MGAT4B, TYROBP, RWDD2A, CAPN6, ZG16, SGMS1, ZYG11B, SNX15, ATOSB, FABP1, GRAMD1C, CCNJL, PEA15, SMC4, AHCYL2, PLA2G12A, ADA, ZFAND2B, BTK, ALAD, IMPA2, KIF20A, S100A4, COL4A1, TSPAN11, ADGRA2, MEP1B, COL6A3, GRINA, CHAC2, TNFAIP8, EBI3, CHMP1B, SEC11C, TMEM72, ETFA, SLAMF7, CCL4, CAVIN3, PHOSPHO2, SELPLG, LIPG, SULT1A1, IFRD2, MYO1A, GLA, CA12, SMOX, TMEM171, TBC1D8, MZT1, RNF213, SEMA4B, ZNF112, OXR1, CD38, IMPDH1, AVEN, APOL1, PML, GRAMD2B, C2CD2, APLP2, FANCI, S100P, P2RX4, APH1B, IGSF6, CHMP5, VMO1, ZNF823, SYK, TMEM69, GYPC, SELL, TMEM170A, CYB5R2, CNTN4, CSF2RA, PMEPA1, TCEAL3, PPP1R18, EIF4E3, MCM6, SCUBE2, MAST2, SRP72, CXADR, PLEKHO2, PPP1R36, COL3A1, SAMD9L, CDV3, RRM2, TSLIG3A, RAC2, C6orf136, MBNL1, MINPP1, P4HA1, HSD11B1, FAP, IQGAP2, TPRG1, VMA22, ZNFX1, TFEC, HID1, WIPF1, CHAD, ATAD1, BOK, GLIPR1, PLSCR4, TMEM109, MEOX1, CHST15, TECPR1, SLC38A4, WNT5B, TRNP1, FRMD1, SCAPER, ARMCX3, MRPS25, LPGAT1, NAPEPLD, SASH3, MTCL1, TOX3, STRADB, PITPNB, MRAP2, NBPF1, MAGED2, ANKRD9, SLC39A13, AZGP1, SLC19A3, LRRC8E, KDF1, SND1, PSME4, IGK, ABCD3, EHHADH, FAM117B, RAB17, DDC, BSG, FUCA1, FPR2, ZDHHC23, CDKN2B, PTPRM, RAB23, CCR2, MKRN1, BTBD3, ARHGAP23, MYO5A, CFLAR, FERMT2, NMNAT3, SRP68, DR1, SLC1A1, ACVR1, SLCO4C1, BICDL2, FBLN1, FYN, PEAR1, STOM, BAG2, ANO5, DESI1, GUK1, NIPSNAP3A, NFKBIZ, CTSH, LAG3, IARS1, VNN1, DDAH1, EMP3, SOD3, ACADS, CFP, LIN7C, SPARCL1, TNF, TMEM163, SRPX2, BUB1B, PIM2, SERPINB1, S100A2, PIK3CD, UBE2J1, SLC25A20, GJB1, TMX4, PARVG, TMED6, OLFM1, CMTR2, XBP1, CYP2B6, PIAS3, AFAP1L2, NNMT, CCR1, PLVAP, BMP5, KCTD4, PGP, SMIM3, MELK, NEK6, TRANK1, MYDGF, LSS, RBP2, CCDC47, KIF14, ID2, TUBB6, H1-2, C1orf162, SULT1B1, BATF2, PNO1, ICAM1, ARHGAP9, CEBPD, SLC35G1, MPND, CRELD2, SYT17, EMCN, KRT12, NECTIN3, LAMA4, GBA3, SLC7A11, KMO, EDEM1, RIPOR3, GOLT1B, ADGRE5, RAB6B, SNX10, MX2, RSBN1, BID, CD53, CCNB1, SLA, HAVCR1, NUSAP1, SMAD7, C11orf24, SMOC2, SERPINB3, DENND4C, SH2B2, TLCD3A, CNGA1, ATP6V1F, BHLHA15, MMRN2, PRAG1, SLAMF8, NCDN, MACIR, CARD6, MST1R, OR4D1, PROM2, FTSJ1, RAB29, TRAF3IP2, CBFA2T2, IL10RA, LAMTOR4, STK38L, SESTD1, RIPK4, AEBP1, ZCCHC14, ENTPD5, NAF1, TTYH3, TMEM38B, TMC5, RAB4A, ERBB2, CDH11, UGDH, SRXN1, MAP2K3, RIPOR2, SACS, RNF138, MCUB, FIBIN, DDR2, BLVRA, PARP9, ADCY4, TUBG1, MEP1A, HSPA13, TM4SF1, SLC6A19, MOSPD1, COL12A1, VLDLR, PARVB, LPCAT3, SHD, TRIM29, RGS2, DENND3, NAMPT, FHL2, AMPD3, MAD2L2, POU2AF1, PIM3, LSP1, CORO1C, ADAM15, PLEKHF2, ABHD2, LRRC25, SDC2, REG1A, HNF4G, LIAS, SNX30, TSPAN6, KCNAB2, DDX17, TC2N, CHCHD10, MSL3, TEX30, XK, PLEK2, CIPC, CADM1, MSI2, SYNCRIP, UQCRC2, PLEKHG6, HMGCS2, MT1M, SPON1, PLEKHB2, TWIST1, PBLD, GMPPB, COPRS, SLC2A3, WFS1, PCK2, SEC61B, ITGAV, PDIA4, PRKCI, PPM1A, ME1, SPCS3, TPST1, GRAMD2A, LCP1, ORAI1, SGCE, FAM167A, PDE8A, CD47, BACE2, LOXL1, NEK3, PLA2G2A, ETV7, FCER1G, LAMP3, HTRA1, GIPC2, AGO3, USP30, PAPSS1, RDH13, CCNB1IP1, SLC26A2, INPP5A, TMEM39A, SETD7, RUNDC3B, PTP4A3, ZBTB10, VCAM1, SECTM1, PHGDH, GLG1, MNDA, DMBT1, IRF4, NCEH1, KCNK6, ST6GALNAC4, PAQR8, DPYSL3, CTPS1, TM4SF5, GON7, GIMAP4, SLC16A4, ITGA2, CHKA, PUSL1, SIL1, NMT1, RPL31, ADCY6, THBS1, HK1, RCOR3, FICD, ZNF518A, LRRC19, SLC22A4, LRRC31, GIMAP2, IFIT3, PRELID3B, ARFIP1, CSTA, ERMP1, AMPD2, NPTX2, S100A9, PDK2, KBTBD11, BANK1, NCF1, PCOLCE, PYROXD1, AKR1B1, ZBTB7C, CD2AP, GLS, FCN3, ERO1A, CLEC4A, NAAA, FEN1, COQ2, HECW2, AQP3, PHYH, PDLIM2, SLC25A37, ARF4, TENT5C, FGR, KCNJ15, GLT8D2, NAGS, RRP36, DPCD, MR1, NXN, MAVS, RHOD, GPAT4, SLC25A43, CYP4F12, CKLF, SYNC, CENPW, JAZF1, EPS8, TLR1, LILRB1, REG4, FCGR2C, VSNL1, CASP6, TOR3A, ZNF57, MDK, ENO1, HLA-DRB1, ATE1, NUBPL, TAP1, DNAAF5, SPHK1, PECAM1, OLFML2B, ZNF593, P2RY13, MAP2K1, TMEM131, CALU, SRPRB, BET1, DCUN1D5, CDCA2, TLN2, BUB1, KLF7, PLEKHF1, SORBS3, C5AR1, TCN1, LYN, SULF2, SERPINI1, BPTF, MFAP2, ALDOB, FCN1, ERBIN, S100A13, COL15A1, SERPINE2, C1S, ARPC1B, CCDC71L, HSP90B1, TMEM204, ZNF320, LAPTM5, PGAP1, ADH6, ATOX1, FCGR3B, AGPAT4, SNX8, NR3C2, LAIR2, RGS19, GTF2E2, CLCN2, LHFPL6, FEZ1, NRIP1, CNST, C8orf76, HPSE, CLYBL, NPDC1, CTSL, ATF1, AQP8, ASNS, GIMAP8, DSPP, RPL39L, SLC25A34, LYRM7, FBXO6, CCR7, MRPL17, MAOA, ZYX, TMEM37, PDPN, ARHGAP44, NAALADL1, FKBP14, PPT1, EFHC1, STK3, PIK3R3, MATR3, TRIB2, SERINC5, EEF1E1, MAP4K1, SNN, MED30, KLHL34, DPP10, PIK3R1, PGM3, RIMS3, HSD17B11, NLRC5, NOP2, DRAM1, DEFB1, INPP1, PMM2, NUCB2, ZG16B, PDGFRB, EPB41L3, RUVBL1, HEATR5A, CDH3, CNRIP1, SRD5A3, B3GALT6, PLEKHS1, TMEM131L, CSF3R, CWH43, CCNG1, LRRCC1, PMM1, CD19, TAP2, RNF125, MADCAM1, CHSY1, ADAMTS1, CD180, PLAAT3, CLMN, NHERF1, GPT2, GHR, RMND5A, MAN2B1, HPGD, CUL3, EHD3, PLK1, HSPB1, SPRED2, YBX2, LAP3, ADAMTS9, PLCL2, P3H1, SRP19, IGLL5, ATP10D, LCP2, PPM1K, SLC16A1, PPIL1, HSD11B2, BMP3, OSTC, ASPA, MMP3, MMP7, CNTN3, TOX2, CCL24, EDN3, ADGRF5, CLDN3, SOAT1, GULP1, ATL3, PTPRF, LAMB2, GNPTAB, MYO1F, LIPC, TESC, MGP, ASAP3, ACADSB, TST, ST3GAL1, JUND, PSMB2, BDH2, ADM, CCN4, LST1, TSPAN4, RASL12, IRF6, DEGS1, MPP7, DNMBP, PPARG, CDC25B, COL1A1, HES4, VAMP5, H2AX, BMAL2, PPIP5K2, H2BC5, TMEM220, CCDC69, ISG15, TNFSF13, FAAH, PALS1, SEL1L3, IL17RB, LGR6, SLC16A5, TXNDC15, SEPHS2, CD160, JAM3, ARHGEF37, PRDX4, RPN2, GLTP, ADD3, CARD16, CCDC9B, GIMAP7, HOXA5, KCNN4, CYP27A1, SP140, GRB10, SPON2, SYNGR2, MTMR11, IL1RN, SAMSN1, CD27, MMP9, XPOT, BIRC3, LMO2, SRI, CXCR6, LAMC2, ARHGEF3, VCAN, C3AR1, DNAJC12, APIP, RASSF5, CEP44, ANKRD22, MBD4, FJX1, ABHD5, GPR183, SYVN1, FBXL3, DUSP14, CRYBA2, S1PR3, PTGR3, CLDN2, C10orf143, MSN, FMO4, OSBPL8, MT1G, ANXA5, MAGED1, S100A3, LGR4, RFX5, EPHX1, CD80, CIBAR1, C4BPA, SELENBP1, ZSWIM5, CYBB, ADARB1, PCLAF, TTPA, DLL1, PDLIM4, RAB13, FPR3, CES3, EXT2, MYH10, DENND1C, ACP3, PREX1, FADS1, EDIL3, SCIN, TMCC3, CDC14A, ZNF675, NMI, C15orf40, PGM1, MOAP1, APOC1, TMEM94, GSTM4, PCK1, ANGPTL4, VWF, REXO2, FOXM1, NFS1, CPVL, TMEM192, CCL22, MLPH, ZNF91, PANK1, DNAJC3, MET, DEF8, ENTREP2, LRG1, ACOT13, SNPH, SPNS2, IL13RA2, CROT, UGT2A3, PKP2, ANKS4B, CYTH2, CD81, SUGCT, PSMD12, CLMP, GJA4, ALPI, TFAP2C, FBN1, BCR, TMEM128, HEG1, PRKAB2, MRGPRF, FOXF1, SH3BGRL2, ZNF718, MARVELD3, TTC22, VAV1, ANGPTL2, LDLRAD3, DKK3, LRRC57, AP1AR, TNIP3, RAP1GAP2, IL12RB1, DDIT4, CYBC1, TINAG, ISX, GPD1L, PREB, BCL2A1, CYRIA, UGT2B28, ZNF585B, ACADM, TOB1, SPINK5, TMEM214, ZNF575, GGT6, EFNA1, CREB3L2, PFKP, IPO4, CHST2, SRP54, TMTC1, SEC24C, CASP1, GPA33, NDRG1, ERLEC1, ACSS2, SLC16A9, RBMS1, CMBL, ZNF813, ALKAL2, CKAP4, UGP2, SH3TC1, SLC51A, LYSET, PROK2, C4BPB, DMAC1, BCAR3, CA1, SELE, NAP1L2, ADAM9, PRR15, SESN1, SULF1, LYPD8, DUSP7, CASP5, ZNF521, C5orf63, IFITM3, CFB, IRF9, IL1R2, SCN9A, CAV2, WDR54, FRZB, CRKL, AUTS2, RARA, C1orf210, SEC14L1, CAPN8, CCDC86, MAX, DNAJC1, TDO2, PDGFB, TLR2, AQP9, CCR6, MST1, MARCKS, C1orf122, ADH1A, PKDCC, FFAR2, AMT, CITED2, RNF128, SLC30A1, CD44, PXMP2, PAIP2B, BCAT2, RGMB, IL33, HSPA12B, PLPP1, NNT, CXCL9, NCAPG, HSPA5, PDZK1, PLA2G12B, LPAR5, CCL11, PANK3, CD163, TCF4, RWDD3, IL1B, TRIM15, TMEM161B, PSMD14, SAMD13, IFI30, PM20D2, TMC6, TMC4, ECH1, AQP11, INAVA, S1PR1, MIF, TRPM6, TIGAR, WFDC1, TNFSF13B, AKR1A1, MUC5B, CHN1, BCL2L15, SH3RF3, NCF4, RASGRP1, MPV17L, DNAJC19, IFI35, NRARP, WNT5A, CEACAM7, FZD7, OLFM4, MXRA5, YTHDF3, CCM2L, FSCN1, SLC4A11, CYP4X1, CXCL1, CFI, RILPL2, ME3, CYP2J2, LRRC28, ABCA5, STAP2, GREM1, ZNF275, CLPTM1L, AUH, HSH2D, BEX4, DSP, GNG11, ARRB1, CEP19, LRP8, KDELR3, STS, MICB, PCSK1, IL3RA, EGFL6, ENDOD1, TNFRSF1B, RCN1, DHRS12, ST3GAL2, TMEM87B, PEX11A, GALNT2, LSM10, HOXA2, ACKR4, ECM1, ACOX2, ITGA5, ATG14, USP18, SSR1, USP54, HYAL2, TRHDE, GDPD2, FAM162A, IP6K2, BPNT2, ACSL5, TMEM141, JAM2, FLI1, S100A12, RGS18, BEST2, RNF11, CFDP1, CYYR1, SATB2, GPX8, MCEMP1, CDX2, ITGA8, MMP1, PSMB9, SLC6A20, ASPHD2, SPINK2, GLOD5, CD55, SELENON, DUOX2, CPA3, IGFBP7, IFI6, C9orf152, PSMB8, VSIG2, GNAI2, NELL2, KIT, RAPGEFL1, IL32, ADH1C, NIPSNAP2, PSMA3, GALNT18, PLA2G7, ANLN, GUCY2C, SCARB2, CDHR5, GTF3A, ACVR1C, HLA-DPA1, SLC22A5, LLGL2, LY96, PXDC1, HK3, KLK1, PRAF2, IFI16, FOXD2, ERI1, APLNR, BNIP3, PAG1, SELENOM, CSF2RB, CDH5, SLC46A1, GNG12, BGN, HLA-DMB, NXPE4, ABAT, STING1, PHETA2, ITPKA, CENPE, PAPLN, AGL, ANXA3, LUM, UGT1A8, CHMP4B, KYNU, PLBD2, RNF145, STC1, MAGOHB, NEU1, HYAL1, DEPDC7, NPC1, SETD9, FDPS, NUDT6, SORL1, SHANK3, C1orf54, EFEMP2, IHH, SNX13, NR2F1, COL18A1, TSPAN18, DCPS, MAMDC2, AARS1, PSMB10, CDCA5, MSANTD3, PEX26, RAB40B, GPCPD1, AKAP7, APCDD1, LAMB1, P2RY1, DUSP10, BCLAF3, PRXL2C, ZNF738, TK1, C9orf40, CA4, ZNRF2, PECR, DENND5A, ECI1, GBP1, PJA1, AURKB, CYP2S1, PDE6A, HSBP1L1, ERO1B, ACP5, BTNL3, SLPI, NASP, ZNF703, TMEM63C, PLOD1, APPL1, APOBEC3B, SLC20A2, IGSF9, CTNNAL1, HHEX, XYLT1, MYO1B, PIGZ, RRN3, CGREF1, CHST11, TFF2, IGDCC4, LYPD5, LAX1, SLC39A4, ATP9A, LYVE1, ZBTB26, PCDH18, PLAU, CST7, PHKA1, GMDS, PLCD1, C1QB, AGT, LRRN2, SPARC, CEP55, RGCC, LYPD6B, SPR, AIM2, TMEM92, MYZAP, BAD, TESK2, F3, PALMD, STXBP6, FAM219B, TFF1, GFUS, COL6A1, ARPC5L, XAF1, TICAM1, HLX, RUNX3, HYOU1, TM2D2, KCNK5, ASAP1, GATA6, SDF2L1, NVL, STXBP1, OXCT1, PHLDA1, PLA1A, PABIR2, CHRDL2, CDHR1, PFN2, IL18R1, UBE2L6, MPG, CTHRC1, DLC1, MGLL, GABRP, SEC24A, UBFD1, ARMCX6, BAG3, TLE2, TRIP13, SAA4, WLS, DUOXA2, ARHGAP18, SLC15A3, VEGFC, PLPP5, CSRP2, NXPE3, ITGB2, ARHGAP5, SLC29A1, MAP3K5, SERPINH1, NCKAP1L, ARLN, CSF1R, RHOJ, PTGDR, MGAT1, NUAK1, PLEKHB1, OAF, CYTIP, CPT2, SDHD, RAB31, CREM, TMEM116, AKAP19, DCN, BATF, DSG3, TBL1XR1, NAT2, CBFB, CFAP36, RGS3, CXCL8, CCND2, RASAL1, PFKFB3, PLEKHH1, B3GNT8, TMEM263, DEMA1, PPP1R16B, SPINK1, RNF144B, BASP1, GPSM3, HLA-DRA, GPR65, TRMT112, ASB13, GPR137B, THY1, GUCA2A, CTSK, PYY, CLIC2, ELL3, KPNB1, ZMAT3, MCOLN2, SPOPL, MZB1, FGF9, TRIM22, CDC42EP1, DDIAS, SPMIP4, TRAPPC6A, PLEK, NXPE1, TIFA, LDHD, PRKACB, ZNF600, LMCD1, EPHX4, GEM, CHN2, GIMAP6, DNAJB9, MYL5, IRF1, C1orf21, FAM167B, PDE5A, C19orf33, ARFGAP3, GBP4, EPHX2, CRYL1, CES2, NAP1L5, CD93, PCNX1, ANXA6, RASSF2, TMC8, FLVCR1, CCL18, SLC30A10, MYEOV, ETFB, SP5, LRRC75A, MORC4, PDIA6, TYMP, PTTG1, SLC5A1, ASCC3, TMEM98, FZD2, CKB, FXYD3, AQP7, BTN3A3, CHRNA1, GMPR, PRKG2, IFITM2, SELP, TRIM16, COL1A2, A1CF, NME5, ACVR2A, SLC36A1, CHI3L2, STMP1, TFCP2L1, AGTRAP, AGPAT3, MT1X, HGF, SCARA3, MIGA1, SEC22C, RAB11FIP1, ACSF2, RHOU, BLM, BPHL, ABCA12, BRD3OS, CLEC14A, PADI2, ITK, EDN2, CTSA, ABHD3, CENPV, SYTL2, EIF5B, ABRACL, PXDN, GNA13, MIER3, CLDN1, ROBO1, CRIP2, IL7R, ACOT11, SLC51B, FAM110C, MT1HL1, SFMBT2, PACSIN2, SPART, NDUFA5, STYK1, TGFA, IKBIP, SCNN1B, PRDX6, COL5A1, RIOK3, CHI3L1, BBLN, SERPINA1, NLRP7, CYP27B1, HDLBP, SLC4A4, CD9, ARL3, LBH, STX11, NIPAL1, COPB2, GCNT2, VWA8, EPB41L1, GAL3ST4, NBEAL1, PDIK1L, SMAP2, STT3A, SLU7, SPAG4, NME1, RAB24, PSAT1, TMEM14B, KLK11, TMEM177, IDO1, STX3, LY6E, RBKS, RPL22L1, PODXL, CEP164, CCDC3, APOBEC1, FXYD5, TNFRSF12A, GZMB, UBL3, TINCR, MMP12, INSIG1, ERLN, H3C10, SERPINA3, ZFPM2, ANXA1, TGM2, ADAMDEC1, CORO1A, INSC, PLXNC1, BCHE, FAM241A, MANF, LOX, P2RX5, MATN2, RRM2B, MAFB, RCHY1, MMP10, FDX1, PPM1M, CPNE2, ARRDC4, C22orf39, CPXM1, DEFA5, IFNAR2, TSTD1, TMEM254, NCF2, MATCAP2, DTX4, ZNF655, HIF1A, TBXAS1, SLC39A2, ETHE1, CFTR, ANPEP, EBF1, LNPK, ZCCHC24, ABCB1, TMEM184B, ADCY9, PGF, MLEC, KCNE3, IFT57, GJA1, ZNF571, LIMD2, ASS1, NHERF4, SPINT1, ATP2C1, ST3GAL5, MB, GMCL1, TNFRSF17, EGFL7, TMT1B, CD300A, PTPRR, TMT1A, NTN4, APOL4, HGD, MEI1, DDAH2, C11orf96, SLC17A9, HSD3B7, SLC39A6, CCDC167, PCSK9, WARS1, CASP4, OSBPL3, GGH, PRKAR2B, RGS5, SYTL1, PNMA1, GXYLT2, MXRA8, FBXO33, KPNA2, DERL3, CCR10, TIMP3, YARS1, SACK1B, ZNRF3, CXCL11, VAV3, THBD, GMFG, NEBL, SH3BP5, ANK3, WDSUB1, ZBED11, GALNT5, EVI2A, POLD3, SEC24D, NMT2, SCD, CLEC1A, PCDH7, ENPP5, DYRK2, QSOX1, PLEKHO1, GUCA2B, COL5A2, LGALS2, CEACAM6, CPT1A, TEK, NGEF, RRAS2, COL4A2, HK2, PCDH19, FUT8, CALHM2, NFE2L3, IL6R, EXPH5, KLK12, PARP14, GAL3ST1, ETFDH, PTP4A1, MALT1, WASL, SLC27A3, MXI1, SULT1A2, CPA6, REG3A, SLC12A8, ID3, ITPRIP, STAT1, CAVIN1, F7, ARHGEF6, CENPA, CHP1, ZBP1, ENC1, CTH, IGFLR1, CCN1, LCMT1, DNAI4, ZNF562, MOCOS, S100A11, MICU2, ZNF439, TRABD, NEUROD1, TMEM168, ACKR1, PTGR2, ACOT9, HCK, TENT4A, ZNF217, SHCBP1, ADAM19, COL16A1, PPM1L, VSIG10, BBIP1, RASGRP3, PLIN3, FAM20C, CNNM4, ACVR1B, RTP4, OPTN, ADGRE2, NOC3L, EMILIN1, FAHD1, CHPF, MUC1, C1QA, NHEJ1, ITGAM, FKBP11, MMP28, STRBP, CBR3, TMEM120A, DOCK11, ZNF608, PDE4B, HOMER1, SERPING1, RETSAT, CTDSPL2, POFUT4, RHBDF2, CD274, ACD, BACE1, MS4A8, KLHL13, GPR39, SLC1A4, SGK2, HLA-DMA, LPL, HSPH1, STARD4, TPBG, SLC35B1, HINFP, MTM1, APPL2, PF4, ICAM2, FCGR2B, IGFBP6, C1orf226, IFT74, PLCD3, SSR4, CDK2AP1, DNAJB11, CALCRL, ACSM3, GAS7, SLC43A3, SERPINF1, H2AJ, CAV1, E2F5, SLC7A5, PIP5K1B, MLKL, COX7A1, SLC16A14, CDC20, TRDMT1, DENND2A, VWA1, TNFRSF9, CEBPB, GALNT6, ENPP2, ECSCR, PROCR, RAB34, ANP32E, RAMP3, HMOX1, NOS2, DAP, XPNPEP2, TREM1, NBN, SLC39A5, REG1B, RIMKLA, KIF21B, SRM, C1orf115, FCGRT, SOS2, CASP10, GCNT1, DDX39A, SPINK4, SLC15A4, GPX7, APOBEC3G, TMEM165, ARHGAP42, BLOC1S6, TGFBI, KCNJ8, ARSD, MKNK2, ZNF415, PAQR4, P4HB, TEX11, ZNF366, SNORC, TRIP6, NHSL1, RAI2, ANKRD27, ARHGAP15, BATF3, SFXN1, BDKRB1, TRABD2A, CTDSPL, ALDH5A1, TCIRG1, TRIM27, ISG20, SEC13, LCN2, PLS3, MICAL3, ACOT4, MPST, GUCY1A1, GUCY1B1, ALDH18A1, TRPV2, CD2, MT1E, PSMD1, DNAJC10, PCED1B, STAT4, SACK1D, P2RY8, GNA15, TSPAN7, CXCL3, FURIN, CD72, AK3, SEC61A1, CCNO, HCLS1, PHLPP2, GNL2, RNASE1, MT1H, SUCLG2, CNNM2, KLHL5, HOXB9, BST2, ENTPD1, KCNN3, CDC42SE2, CTSC, GBP5, CPEB3, MMD, SLAMF6, NFKB2, SEMA5A, CXCL12, DONSON, TRPM4, GNPNAT1, SLC35A3, TDP2, LDHB, ASF1A, ADA2, PKIB, CD59, LYSMD2, TRIM40, CD40

Column: Table1.xlsx-DEGs_Lists-CD_DEGs
Genes (1045): FAM234B, CFH, CYYR1, SLC23A1, STEAP4, DUSP5, DUOX2, SLC22A5, SLITRK6, SLC30A1, MIGA1, PODXL, PTPRR, CFTR, CFI, BUB1, TKFC, SLC6A20, AGMO, SULF2, GUCA2B, PYY, IGSF3, ABHD6, PLEK, GATM, NFE2L3, TSPAN1, TMED9, CHI3L1, CD14, TREM1, VSIG1, ANKRD46, SLC17A4, MLXIPL, RND1, CATSPERB, PI15, HSD17B2, MMP3, LGALS9, CLDN18, S100A8, HAPLN4, APOC3, PKLR, CXCR2, TCP11L1, CDH6, TM4SF1, SUGCT, FGF7, GBP4, SPTSSB, DGAT1, GLT1D1, CYP4F2, NTS, PRKG2, BEND7, CHRNA5, STK17B, SPART, CYP4X1, B3GALT5, HCAR3, FPR3, SFRP5, GOLM1, DENND5B, ANXA5, HK2, ABHD12, CADPS2, CLIC6, ICAM1, ACVR2A, MT1H, PEPD, DNAJC12, HSD17B3, HOXA9, CALU, PSMB8, NAALADL1, ADGRE2, MUC1, CASP1, IGSF6, CD59, TUBAL3, TULP4, TRIB2, TRHDE, RGS1, DPY19L1, OTC, GBA3, RAB31, E2F3, GBP1, AP1AR, PAQR5, NETO2, SLC5A11, KDR, CEACAM7, MELK, KCND3, RNF5, MME, CENPE, TOR1AIP2, MEP1A, PDIA4, CDKN3, TTC39A, SERPING1, SLAMF7, GRAMD1C, CXCL11, GATA4, BACE2, C1orf210, GULP1, SPINK4, SLC2A12, CLRN3, VAT1, ABCD1, TLDC2, HK1, COL1A2, BMF, APOM, CDKN2B, PDZK1, GKN2, OSMR, C2, HLF, JPH1, CCL3, PLAAT2, UGT2A3, IGSF9, LPAR6, SMPD3, ZNF57, CCL8, EPSTI1, NT5DC2, STAT1, LIN7A, EHF, NOS2, APOA4, MPZL2, ASPHD2, NR1H4, TNFAIP2, PBK, ABCC2, ATG4D, CDC6, MCTP1, NR3C2, CREB3L3, STXBP1, FOXN3, GFUS, MTHFD2, SCIN, FBXO16, EPB41L4B, IFNG, EMCN, SLC13A1, FZD3, LIPA, ERN2, TLE1, GRAMD1B, C4BPA, SHBG, APOL2, FKBP14, CD24, CIP2A, FNDC3B, MXRA5, PCK1, CPM, IGFBP2, PTGS2, ZNF91, GALNT14, USP2, UGT3A1, HOXB5, ADAMTS2, SLC34A3, FLRT3, SEMA3C, PDE4B, ANKRD29, HTR1D, ANKRD22, PHLDA1, ZNF618, CFB, GSDME, SLAMF8, GPR160, STRADB, SLC38A5, CNGA1, TREH, C3AR1, NEU1, SLC1A4, SAMHD1, PSTPIP2, SLC13A2, MAGED1, CXCL2, AKTIP, NMUR2, MRAP2, TSHZ1, PMM1, ADGRE3, NID2, TMIGD1, HOXA5, ANXA3, TINAG, ITLN1, SELP, CLCN5, CKAP4, RDX, CDK1, ACE2, AHR, LAMB3, OAS2, PDZK1IP1, MTTP, DENND5A, LRG1, FABP2, MRO, ADM, PARP9, PTPRH, ACE, ECT2, ADAMTS9, IL13RA2, HMGN3, TM4SF18, ACTN1, CES2, GUCA2A, COL1A1, LITAF, NCF2, GJA1, P2RY14, ENPEP, EXOC6B, ITGAV, CSF3R, IL1R2, REEP6, ZC3H12A, IYD, SLC25A23, GPC4, FFAR2, NELL2, RPS6KA2, GDA, IFI30, GPR15LG, MYEOV, RNF186, CYBRD1, FILIP1L, DDHD2, SLC16A5, ACVRL1, ANKS4B, VIPR1, NSMF, FAT4, SCGN, SULT2A1, XKRX, DEPDC7, TFPI2, RMND5A, COBL, DHRS9, PDGFRB, CXCL5, RHOBTB2, RNF213, CLEC6A, IDO1, SLC36A1, MMP7, GLS, AQP7, EMP2, FADS1, MUC6, PIGS, BTN3A2, SC5D, FMO3, ZG16B, IL18RAP, SLC23A3, HCK, PIK3R3, ALDH1A2, TMEM252, F10, SLC39A8, B4GALNT3, KHDRBS2, SLC28A2, BTN3A3, MMP1, RIPK2, PLEKHA1, FKBP11, NCALD, APOB, RAPGEF4, DDC, NFKBIZ, PTPN3, FCER1G, TMEM25, SLC7A7, SFXN3, PDCD1LG2, DMBT1, DNASE2, TSHZ2, BMAL2, ALPI, PARPBP, ID3, CRISP3, GBP5, LPL, RNF152, CXCL6, ALDH1L2, FZD7, ITGA8, SLC28A1, NQO1, SULT1A2, WIPI1, ENG, CLDN15, MAP3K2, MYB, RBPMS, PCK2, CIDEB, ANO1, XBP1, ARL14, ZDHHC2, SLC5A12, TMTC1, LYN, GPAT3, CAPN13, PLK1, MIER3, IL1RN, CDK2AP1, MUC5B, F2RL2, CCL2, RMDN3, INHBA, PFKFB4, RUNX1, SLC6A14, HSD11B2, TRPV3, SLC9A7, XYLB, KL, CDHR2, TMEM92, HOXA6, FRMD1, CNTFR, EPHX1, TNFAIP6, SLC6A4, GPX8, PARP8, TPX2, SMPDL3A, CTSS, GMDS, KIF20A, CDH5, LRP8, RBMS2, SLC26A3, ISX, ADGRG3, CREB3L1, MS4A8, REG1A, SLC37A4, ALPL, CTSK, PHEX, CMBL, SLC30A4, SERPINB5, IGFBP5, ACP3, FAM3C, SESN3, PALS1, ETFDH, PHLPP2, FCGR3A, GRIA4, CXCL9, SLC22A4, CFHR1, WARS1, CCNA2, OSBPL6, S100A12, TFF1, GLUL, DAB1, SATB2, PI3, IL3RA, MOGAT2, ITGA2, SLC25A15, MAF, ACSF2, PLIN2, FADS6, CCL28, EIF4EBP2, SELE, CHP2, LPAR1, ALDOC, GNG11, PHYHIPL, MLKL, MMP2, TDP2, KPNA2, CGAS, TMPRSS3, PRODH, RNF182, KCNJ2, THBS2, FCGR3B, EGR1, LGALSL, CD93, DUSP4, LAMP3, TFCP2L1, CCNB1, CRYBG3, SLC39A5, GAL3ST1, DYSF, PAG1, PYCR1, ZNF488, ABCG2, DUOXA2, OAT, ITGA5, CEACAM8, LAMC1, AKAP19, ADGRG6, FAP, QPRT, MACC1, PADI2, IL22, KIF11, PNP, KCNE3, SMIM24, CYP4F12, P2RY2, DHRS7, SLC50A1, SLC6A19, FZD5, PRR15, ANLN, STC1, NUCB2, VCAN, GDPD2, IL24, KCNK5, RGS5, SLC19A3, GCNT4, PFKFB3, WWTR1, PLA2G4C, GRAMD2B, ACOD1, ADGRG1, C17orf78, SLC28A3, CYP2J2, LYPD1, ADGRL2, PRXL2A, C1orf115, CLEC7A, RNF145, DDIT4, MTNR1A, AQP3, ME1, G6PC1, SLC2A3, AQP1, PXDN, SCAMP5, HABP2, P2RY13, ABCA1, CDC25B, TM4SF5, FFAR4, JAK2, PROK2, CYP2C18, ABCB1, CPNE2, MS4A10, SERPINE1, GOLT1A, LAMB1, MEP1B, APOA1, CDK20, EEIG2, TESC, PLVAP, CNKSR3, EDNRA, CYP2C19, SLC1A1, ZBP1, PLOD2, OSM, NCKAP5, LGALS2, SOCS3, AOC1, ESRRG, ADGRL4, RAB27B, METTL24, TNS4, APOL3, GIP, CDH11, MMEL1, VWF, PPARGC1A, PRLR, HGF, PLB1, THY1, MATN2, IL22RA1, COL3A1, AQP11, SPRED2, CDC20, TTK, SULT2B1, MT1G, GLT8D2, ANXA10, BPIFB1, BMP8A, ANXA1, CXCL10, CHRNA7, CLEC5A, XPNPEP2, CA8, WSCD1, ANKH, BICC1, APOL1, CTSL, MNDA, CD80, TMT1B, ASPH, NLRC5, PRC1, CARD6, OSR2, PYGL, PARP14, UBE2D1, RHOJ, EDN2, DPEP1, MGAM, LIPG, LAMA4, CPVL, PRAG1, TMEM120A, KHK, IRAK3, A1CF, RETSAT, RCN1, FGR, TIMP1, TCN2, EFNA1, CCR1, HNF4G, OXCT1, S100P, MSMB, STRIP2, SLC2A1, FAM151A, EPHX2, FLVCR1, FABP6, TRIM16, SAMD9L, CUBN, ODF2L, SLC51B, KIF4A, GCG, RBP4, ASPM, MMP10, MYOM3, DRAM1, APPL1, KRT7, SLC10A5, AGT, TFF2, IRF1, KLK6, PIGR, PTGR1, SEMA3G, TIAM2, EDN3, MAOB, SGIP1, TLR8, KCNH6, MT1F, ENTPD8, GCNT2, KCNJ3, CTSC, GMPR, SPP1, IL18R1, PLA2G10, CHN2, PDK2, SNX10, TGM2, TNFSF15, KCNJ15, LPIN1, IL20RA, ATP10B, DOCK4, GNA14, IGFBP7, PHKA1, MAP3K5, AQP9, SOD2, SSTR1, ADGRF5, NANS, IL6, PLP2, TBX3, PON3, IQGAP3, TFEC, CA2, VSNL1, NNMT, F2R, THEMIS2, ADGRF1, PGC, FRMD3, AGXT2, GRIK2, FBN1, PILRA, FPR1, SLC25A34, DPP4, LCN2, FKBP10, SERPINA3, TNFRSF11B, PHYH, GNE, NAMPT, B3GNT6, MYOF, B4GALT6, WNT5A, G0S2, FCN3, PDE11A, CHAD, NAT8, FCGR2A, PLA2G4A, C4BPB, GPR155, ASRGL1, CXCR1, CDHR1, BAIAP2L1, VSIG10, CPO, SAT2, PLA2G7, BPHL, ST3GAL4, PCLAF, LILRA1, NPC1L1, ITGAX, SORD, NEXN, FMNL2, CBX7, SELENOI, TCN1, TBXAS1, SLC17A9, ENAH, FMO5, LRAT, GGH, GNAI1, SLC46A3, TLR4, SLC5A8, ARFGEF3, SLC7A9, SUSD2, TM4SF4, SHCBP1, ABO, TNFSF13B, LRRC19, DENND2B, S100A11, LGALS1, CEP55, COL4A1, TGFBI, GNB4, RAPGEFL1, GNPNAT1, RARRES1, CLCA4, COL6A3, PDE10A, CCL11, PGM2L1, SLC26A2, CA9, QSOX1, C5, S100A9, TM6SF2, ACOX2, TNC, HAPLN3, HEG1, PLAUR, HAAO, SFXN1, SLC7A11, DLGAP5, SEC14L1, KLKB1, IER3, STIL, ROR1, ACSS1, GBP2, CXCL1, HSD3B1, ADCY9, TMEM41A, LYPD6B, EMB, CYP3A4, SLC7A5, SLC52A3, FMO4, REG1B, GPX4, SUCO, SLPI, DHRS11, CD55, TRMT61B, AKR1B10, PRDM1, HSD17B11, TWSG1, TFAP2A, CYP2S1, PARM1, ACSL1, RNF185, CEP70, ADGRE5, RHOU, CDC14A, ACADM, OXER1, PTPN13, LEAP2, COL5A2, SETD7, TMEM236, MAOA, SOAT2, SLC15A1, GSTA2, KLHL24, ARHGAP42, SRPRB, CRISPLD2, SLC51A, TMEM165, PGAP2, HEBP1, SMAD7, FBP1, ABCC1, COL15A1, CRIP1, SLC5A9, IFITM3, FLT1, RAB23, TMEM229A, SLC10A2, RAB17, SLC3A1, TMEM116, BTN3A1, SLC27A2, SH3PXD2B, THRB, CCND1, TCEAL9, SAA2, KIF18A, PCDH17, KYNU, SEMA5A, SEMA3B, RAB29, BATF2, CSF2RA, LIPE, PSMB9, MZB1, PLSCR1, MECOM, GNG4, APOL4, PLEKHG6, PXMP2, ADAMTS1, PHF7, ARHGAP29, HSPA4L, TSPAN12, BST2, TAP2, PFN2, HYKK, CLEC4E, MMP12, GALNT5, CASP10, CYP3A5, CEACAM5, GSTA1, CEMIP, SPARC, CXCL8, ENTPD5, RRM2, ARSJ, ANGPTL2, PGRMC1, AMN, LRRC75A, IFITM2, FPR2, FOXM1, RNF24, RUNDC3B, SLC11A1, VIL1, HCAR2, IL1A, CLDN1, C2CD2L, IDH2, CEACAM6, ITGB6, CALCRL, PLA2R1, ERBIN, PLA2G12B, OTOP2, A2M, PLAU, DHDH, PCDH18, IFNLR1, STK26, AGR2, DNASE1, IL1B, CCN1, LAP3, PDIA5, MICAL2, CENPK, HRH1, NAGS, LILRB4, CCL4, KCNJ13, TRAFD1, CTLA4, LUM, MMP14, CD274, ADAM9, DNAJC10, LGR5, CHDH, ARHGAP44, LILRB2, ACSL4, PPARA, ZG16, ENPP3, THSD4, NID1, TAT, MKI67, CNTN4, COL12A1, PDPN, CDH3, PLS3, SRGN, CA1, SLC5A4, PRKAB2, INPP5J, ADH4, TNIP3, STX11, PMP22, GPX2, HIF1A, HMGCS2, CPA3, FERMT2, STS, ENKUR, LPCAT1, TRPM6, AADAC, SRPX2, MUC4, SLC2A2, CYP2U1, CYP4F3, PLCB1, SLC39A4, B4GALNT2, FMO1, ASPA, IL1R1, CYP2B6, GNA15, SLC2A9
